Paper: PMC11316118
Source: Rummagene, which extracts columns of genes from supplementary tables. Genes are given as human symbols even where the study used another organism, and not in the table's order.

Column: 41467_2024_50301_MOESM5_ESM.xlsx-human_rp3_microproteins-overlapped_gene
Genes (236): CLTB, PRSS12, PHACTR1, ATP5F1C, EIF1, MDM2, BCCIP, MSRB3, LRRFIP1, FAM13A, ANKRD12, TUBB, DST, ZNF75D, INSR, MAP3K8, MAF1, SLC35A3, TSLIG1, CENPK, CBX7, PPM1N, PIGW, ACSS2, ZBED4, CCNC, CHSY1, WNK2, SCN9A, FAM216A, NDUFC1, FEM1C, SLC24A1, TACC2, ARL2, GPR161, KLHDC8B, INTS14, TXNDC17, NACC1, ATL3, NDUFAF5, DNAJB11, MYD88, ZNF681, CDCA4, OXLD1, ADPRM, CORO1A, TLK1, ITGA3, LRRC14, DOK1, PPIB, C1orf198, UCHL3, LEF1, GTSF1, C1R, OPLAH, DCUN1D3, ADGRA3, UQCR11, MTRF1, FOXRED2, CDK4, PCF11, SMC4, ELOVL5, MRPS24, RHNO1, TAP2, GALK2, EPOP, GPRC5A, PRRG1, TAF1D, C1QBP, RPL9, FMNL1, ADCY9, SQLE, CHRNB1, PTPRK, CGGBP1, RLIG1, HYAL2, C21orf91, CLDN4, ZNF621, FAM169A, MCRS1, CHST2, SRSF8, NBPF3, NOC3L, PCDH7, TACO1, ST3GAL1, FZD7, EEF2KMT, C20orf96, PTPN6, ZNF217, TGIF1, PDIA3, SLC25A3, HINT1, CABLES1, CRYAB, SYNGR2, PKIA, SNRNP25, DNAJB4, VDAC3, FBXO44, SHCBP1, DDA1, DLC1, KATNAL1, COQ10B, SPR, EEF2K, IGFBP3, NEK6, SUPT16H, KLF13, SNX33, GGPS1, TMEM60, CREB3, ELAVL1, MRPS23, UBQLN2, MGMT, CHD6, ALG5, INO80E, ARHGEF28, RASSF1, CLEC2B, CSK, ATG13, EVI5, REXO4, FUT8, CDON, MPHOSPH10, ADAT1, UNC119B, ANO6, RMND5A, SPOPL, NDUFS6, C8orf82, ZDHHC6, NME1, GOLGA3, C6orf62, GABPB2, MSL2, CCNDBP1, SCAMP4, NDC80, DRAM2, LRRC8E, PI4K2B, DOCK9, NOP16, PEF1, ATXN1L, TAGLN, STT3A, PAQR8, STN1, SWI5, FYN, OTUD7B, PCDH9, LDLRAD3, CSTPP1, NMNAT1, ARL10, LAMTOR1, DNAJC13, ATP9A, UCP2, DKK1, N4BP3, TPCN2, ERVK3-1, SRD5A1, COL1A2, PLPP2, SACS, MORN4, DNAJC11, AKT1S1, DNAJC30, RNF26, SLC41A3, PTPRH, WNK3, LGALS3, C8orf58, SLC25A14, STAT6, RAD17, LAGE3, VEGFB, USP10, UQCRH, CAPN2, SNX12, JADE2, STAC3, ZNHIT2, ZFHX4, FOCAD, COL1A1, IGFBP6, NNT, CCDC80, ARHGAP24, NUDT3, INO80, DYRK4, DLG1, ITGAE, SDF2L1, H2BC12, NAA38, EXPH5, FUCA2, CRB3, TP53INP1
